Paper: PMC11475038
Source: Rummagene, which extracts columns of genes from supplementary tables. Genes are given as human symbols even where the study used another organism, and not in the table's order.

Column: animals-14-02777.nxml-Table_2-Gene; animals-14-02777.nxml-Table_4-Gene
Genes (10): C2, MT-ATP6, MT-ATP8, MT-ND1, MT-ND2, MT-ND3, MT-ND4, MT-ND4L, MT-ND5, MT-ND6

Column: animals-14-02777.nxml-Table_3-Gene
Genes (13): MT-ATP6, MT-ATP8, MT-CO1, MT-CO2, MT-CO3, MT-CYB, MT-ND1, MT-ND2, MT-ND3, MT-ND4, MT-ND4L, MT-ND5, MT-ND6
